Paper: PMC6340744
Gene lists read by software from the paper's tables and supplementary files (Rummagene). Names were converted to human gene symbols, whatever the organism studied; row order is not kept.

Column: NIHMS1512141-supplement-5.xlsx-Sheet1-Unnamed_1
Caption: Single-sample gene set enrichment analysis (ssGSEA31) was performed using human orthologues of C1 genes (**Supplementary Table 3**)
Genes (13): ATP6V0D2 CA4 CDC42EP3 CHIA CTSK FABP1 FABP4 IL18 KRT19 MARCO PLET1 RNASE2 RNASE3
